Paper: PMC7972993
Source: Rummagene, which extracts columns of genes from supplementary tables. Genes are given as human symbols even where the study used another organism, and not in the table's order.

Column: mmc4.xlsx-Treg_signature-Gene_symbol
Caption: conditions (Figure S9). Simultaneous comparison of all gene sets indicating Treg and Th17 signatures (**Table S3**)  Table S3. Aggregated gene signatures of Treg and Th17 differentiation obtained after pooling GSEA data of Figure S9, related to Figure 6
Genes (74): LY96 RNPEP RBM47 B3GNT8 PLK3 SLC40A1 TPD52 PISD PDXK NAGA GDA AMZ1 MCOLN3 TNFRSF1A ITGB3 ATG4C MFAP3L CD180 RTN4 TIRAP SLC11A1 HVCN1 ACOX3 ATP6V1G1 FKBP1B SLCO5A1 CFP CPEB1 MYOF SH3PXD2B CSTB MYO7A GNAQ RNF149 LGMN ARRB1 GSN RAB6B HEXA LDLRAD3 CAPNS1 TBC1D9 PROM1 CTSH UBTD1 NDNF MMP27 LARS2 SCAMP1 CAMTA2 RGS2 TMEM154 PTPRO GDPD1 TMEM132A CYB5R3 TMEM171 ITGAX SIRPA DHRS3 PLD3 NRP1 NRP2 ITGB5 P2RY13 NDST1 DHRS7 MINK1 SLC41A2 EDEM1 UBASH3B PLA2G15 SLC16A10 LMO2

Column: mmc4.xlsx-Th17_signature-Gene_symbol
Genes (54): NAA10 RACGAP1 KIF20A SLAMF1 HMGB1 CD5 NXT1 CD69 MKNK1 KIF11 HMGB2 DUSP2 SIVA1 MED11 MELK TRA2A IFIH1 RUVBL1 FXYD5 GSR RPL11 VRK1 TOP2A IDH2 SLCO3A1 PRC1 RXRA PCNA NMI CREB1 STAT1 BTLA TRIB1 LTA KIF23 RRP15 CKAP2L NFKB1 ARL2BP BATF THYN1 PPA1 IFI35 SKA2 GPR183 PHF14 SNRNP70 WDR76 SNRPG TUBB4B STMN1 DTX3L RFC5 QSOX1
